Paper: PMC11801420
Gene lists read by software from the paper's tables and supplementary files (Rummagene). Names were converted to human gene symbols, whatever the organism studied; row order is not kept.

Column: pgp-44-120.nxml-TABLE_2-Unnamed_0
Genes (19): COL3A1, MCM10, CCND1, FANCA, BRIP1, MCM4, POLE, CCNE2, CDK4, MCM5, COL6A1, CDK6, COL1A2, PCNA, MCM3, CDKN2C, COL5A2, RFC3, POLE2
